Paper: PMC11284707
Gene lists read by software from the paper's tables and supplementary files (Rummagene). Names were converted to human gene symbols, whatever the organism studied; row order is not kept.

Column: BLOODA_ADV-2023-012328-mmc1.pdf-5-Antigen
Genes (26): BTC, CCL11, CCL2, CCL5, CCL7, CXCL1, CXCL10, CXCL5, IL10, IL13, IL17A, IL18, IL2, IL22, IL27, IL3, IL31, IL4, IL5, IL6, IL7, IL9, LIF, TNF, TNFSF13B, VEGFA
